Gene lists read by software from the paper's tables and supplementary files (Rummagene). Names were converted to human gene symbols, whatever the organism studied; row order is not kept.

Genes (8): CAT, GAPDH, IL6, MMP2, MMP9, SELP, SOD1, SOD2
Column: fphar-16-1576108.nxml-TABLE_1-Gene

Paper: PMC12018850
